Paper: PMC3669416 (part 4 of 10)
Source: Rummagene, which extracts columns of genes from supplementary tables. Genes are given as human symbols even where the study used another organism, and not in the table's order.

Column: pone.0064838.s005.xls-mTP53-Unnamed_22
Genes (70): AIRE, APLP1, ATF1, ATM, ATR, BRCA1, BRCA2, CDK9, CHEK2, CREBBP, DISC1, EP300, ESR1, FBXW11, FBXW8, GRAP2, GTF2I, H2AX, HDAC1, HDAC5, HDAC6, HDGF, HSP90AA1, HUWE1, ITK, JUN, KDM1A, LRIF1, MAF1, MAPK14, MET, MRE11, MTA1, MX1, NBN, NCOR2, PACSIN3, PARD6A, PELP1, PIAS3, PMS1, PPARD, PRPF40A, PSMC2, PSMC5, PSMD14, PSMD5, PTEN, PTN, RASA1, RBBP7, RIPK1, SARS2, SETDB1, SLX4, SMAD4, SQSTM1, STAT3, STUB1, SUMO3, TAF1, TP73, TSC2, TUBG1, UBC, UBE2I, UPF1, USP20, VDAC1, ZBTB16

Column: pone.0064838.s005.xls-mTP53-Unnamed_23
Genes (69): ADD1, AFDN, APLP1, ATR, BCL3, BTRC, CDK9, CDKN1A, CHEK2, CRK, CSNK2A2, CYLD, ESR1, F11R, FANCA, GRAP2, HDAC1, HDAC2, KHDRBS1, KLF1, MAF1, MAPK14, MDM2, MME, MTA3, NAP1L1, NBN, NCOA6, NEK6, NFKBIA, NR3C1, NRDC, NT5C2, PAAF1, PIAS3, PRKACA, PRKCI, PRMT1, PSMB5, PSMC2, PSMC4, PSMD2, RAD51, RASSF8, RECQL5, RELA, RPL5, SARNP, SH3GL1, SIAH1, SIN3A, SPI1, SRRM2, STUB1, SUMO1, SUMO2, SYN1, TAL1, TNFRSF1A, TUBA1A, UBC, UFD1, USP14, USP20, VCP, VMA22, WDR1, YWHAG, ZMYM3

Column: pone.0064838.s005.xls-mTP53-Unnamed_24
Genes (65): AR, ATG4C, ATM, BRCA1, BTRC, CALB1, CALM1, CDC42, CREBBP, DHX9, DVL1, EP300, FANCA, FANCD2, FYN, GTF2I, H3C1, HDAC2, HDAC6, HERPUD1, HIPK2, HSP90AA1, IRS1, JUN, KIT, MARK4, MBD2, MCL1, MET, MSH2, MTA1, NAP1L1, NCOA6, NCOR2, NECTIN3, NEDD8, NFKBIA, NR2E1, NT5C2, PIN1, PLK1, PRMT1, PSMD7, PYROXD2, RAD51, RAN, RANBP9, RB1, RBBP4, S100A7, SFN, SIAH1, SPAG9, SRF, SRGAP2, TAL1, TERF1, TOP1, TP73, UBC, UBE2I, USP11, WRN, YWHAB, ZNF217

Column: pone.0064838.s005.xls-mTP53-Unnamed_25
Genes (62): ACTL6B, ARR3, ARRB1, ATF2, BAG6, CDC34, CHAF1A, CHD3, CHEK1, CREBBP, CSNK2B, DENND5A, EP300, ESR1, EXO1, FGF1, GRB2, GTF2I, H2AX, HMG20B, HSP90AA1, HSPA1A, HUWE1, JUN, KDM5B, LRIF1, MBD3, MPDZ, MTA3, MYC, NUCLEOLIN, OGT, PARD3, PMS2, PPP1R1B, PRDM1, PRMT1, PSMA5, RAN, RASA1, RB1, RBBP7, RELA, RFC1, SFN, SIN3A, SMAD2, SMARCA2, SREK1, STAT3, SUMO2, SUMO3, TAL1, TANK, TLE1, TOP3A, UBC, UBTF, UCHL5, UNC119, USP14, UTP14A

Column: pone.0064838.s005.xls-mTP53-Unnamed_26
Genes (54): ATF2, BRCA1, CALB1, CDC34, CHEK1, CREBBP, CTBP1, CTNNB1, DDIT3, DHX9, E2F1, EP300, ESR1, FADD, FANCD2, FBXW8, FOS, GSE1, H3C14, HNRNPA2B1, JUN, KHDRBS1, LCK, LYST, MAP3K5, MDC1, MDM2, MET, MLH1, MRE11, NBN, PMS1, POLR2B, PSMA1, PUF60, RAN, RANBP9, RBBP4, RBBP7, RFC1, SMAD3, SPI1, STAT3, STUB1, SUMO3, SUMO4, TNP1, TUBA1A, UBC, USP14, USP42, YTHDC2, ZBTB16, ZNF71

Column: pone.0064838.s005.xls-mTP53-Unnamed_27
Genes (49): APC, ATM, BAG6, BCL3, BTF3, BTRC, CDH1, CDKN1A, CREBBP, CSNK2A2, CTNNB1, DHX9, DYRK1B, ESR1, FBXL5, GDF9, GTF2F1, HSP90AA1, HSP90B1, HSPA1A, MDM2, MEPCE, MGMT, MRE11, MSH6, MTA3, NCF1, NEDD4, PELP1, PLOD1, PPP4C, PSMC1, PSMD2, PSMD5, PTEN, RELA, RPL5, SIN3A, SIRT1, SMAD1, SPI1, SUMO2, TP73, TSC2, UBC, WDR48, WRN, YWHAG, ZBTB16

Column: pone.0064838.s005.xls-mTP53-Unnamed_28
Genes (45): ARR3, ATR, BRCA1, CDH1, CSNK2B, DENND5A, DYRK1B, EP300, EXO1, FBXO5, FOS, GTF2F1, GTF2I, HDAC6, HDGF, HNRNPK, IKBKB, KDM1A, MDM4, MEPCE, MSH2, MSH6, MTA1, NCOR2, NMT2, PALS1, PCK1, PRKACA, PRKCZ, PRMT1, PSMA3, PSMC4, RAPSN, RELA, RNPS1, RPA2, SETDB1, SMARCA2, SMARCAD1, SPAG9, STUB1, SUMO3, TUBA1A, UBC, UBE2I

Column: pone.0064838.s005.xls-mTP53-Unnamed_29
Genes (43): ADRM1, AR, ARAF, BRF1, CDKN1A, CHD3, CIC, CREBBP, ECT2, EP300, ESR1, FYN, HDAC1, HNRNPA2B1, HSP90AA1, HSP90B1, IRF2, KDM5B, LRIF1, MAPK6, MDM4, MTA3, NCOA6, NUCLEOLIN, OBSL1, POLR2B, PSMA4, PUF60, RAD21, RAD51, RAN, RELA, SETDB1, SH3GL1, SIAH1, SMAD3, SNAI1, TERF2, TOP1, TOPORS, TUBG1, UBC, UTP14A

Column: pone.0064838.s005.xls-mTP53-Unnamed_30
Genes (38): AR, ASCC2, ATF1, CDC25B, CDH1, CDK9, CREBBP, CSNK2A1, CTBP1, ESR1, GMNN, H3C1, HIPK2, IRS1, ITCH, JUN, KIF5C, MBD4, MGMT, MKLN1, NFKBIA, NSD2, PSMD3, PTP4A3, SARS2, SIRT1, SMAD3, SMAD4, SNAI1, SUMO2, SYVN1, TMF1, TP53BP1, TUBB2B, USP11, USP14, WDR48, YTHDC1

Column: pone.0064838.s005.xls-mTP53-Unnamed_31
Genes (36): ATF1, ATF2, CSNK2A2, CSNK2B, DDIT3, DNMT1, EEF1D, ESCO1, ESR1, FBXW8, GLB1, HNRNPK, HSPA1A, KDM1A, KHDRBS2, MCC, MDC1, MYC, NOLC1, PELP1, PSMC1, PSMC5, PSMD10, RAD50, RAD51, RBBP4, RNF7, SLX1B, SMAD4, SPI1, SUMO2, TNFRSF1A, TRAF6, TUBG1, USP9X, VCP

Column: pone.0064838.s005.xls-mTP53-Unnamed_32
Genes (29): ANGPT2, ATF2, ATG3, AURKA, BLM, BRF1, CDC25B, CREBBP, EP300, ESCO2, MBD3, MDC1, MGMT, NUCLEOLIN, OGT, PPP1CA, PSMC5, RAD51, RPA3, SFN, SIRT1, SMARCAD1, SRC, TOP2B, UFD1, UPF1, USP9X, WAS, YWHAB

Column: pone.0064838.s005.xls-mTP53-Unnamed_33
Genes (29): CDH1, DYNLT2B, EP300, FGF2, GET4, JUN, KDM5B, KHDRBS1, MAPK14, MTA1, MTA3, NCOR2, PCK1, PELP1, PPARD, PRMT1, PSMA3, PSMC4, PTHLH, RAD50, RB1, RPA2, SIN3A, TNFSF11, TRIB3, UCHL5, VAMP4, WNK1, ZMYM2

Column: pone.0064838.s005.xls-mTP53-Unnamed_34
Genes (27): APC, ATR, BICD2, CDH1, CDKN1A, CHAF1A, CSNK2A2, CTNNB1, HDAC3, KDM1A, MSH2, MYC, NR3C1, PLXNA3, PSMA3, PTK6, RBBP4, SMAD2, SUMO1, SUMO2, TAL1, TERF1, TP53BP1, TSPY1, TUBB3, UBC, ZBTB16

Column: pone.0064838.s005.xls-mTP53-Unnamed_35
Genes (23): ATG4C, BCL3, CHD3, CHEK1, DACT1, E2F1, EP300, ESR1, GLB1, HSPA1A, MAP3K5, MSH6, NCK1, NUCLEOLIN, PELP1, PLEKHO1, PSMD2, RBBP7, SRF, TUBA1A, UBC, UBE2I, YWHAH

Column: pone.0064838.s005.xls-mTP53-Unnamed_36
Genes (25): AIRE, BRCA1, CALM1, CDK1, CENPU, CTBP1, ESR1, FANCA, FEN1, FYN, GFI1, JUN, LCK, MRE11, MYC, PPP4C, PRMT1, PSMD3, RXRA, SETDB1, TAF1D, TOP2B, VCP, YWHAB, ZNF784

Column: pone.0064838.s005.xls-mTP53-Unnamed_37
Genes (25): ATP5MF, CDK1, CREBBP, E2F1, ESR1, EXO1, FANCG, HDAC1, MDM2, MLLT1, NRBP1, PLCG1, PSMD10, PSMD7, RBBP7, RXRA, SMARCA2, SNAI1, TCEAL7, TERF1, TOPORS, TSC2, UBC, UBE2I, ZMYM3

Column: pone.0064838.s005.xls-mTP53-Unnamed_38
Genes (23): CDKN1A, FANCM, HDAC1, HDAC2, HSPA1A, MBD2, MBD4, MDM2, MDM4, MGMT, MX1, NCOA6, PELP1, PRKCZ, PSMA1, PSMA2, RELA, SMARCA2, SRC, TAF1, UBE3C, YWHAB, ZMYM3

Column: pone.0064838.s005.xls-mTP53-Unnamed_39
Genes (24): ATR, BTN1A1, CACNA1A, CHD3, E2F1, GTF3C3, H2AX, HDAC3, HNF4G, ITCH, JUN, MAPK14, MGMT, MSH6, PIN1, PLCG1, PRMT1, RB1, RBBP4, SMAD3, SRRM1, SUMO1, SUMO2, UBTF

Column: pone.0064838.s005.xls-mTP53-Unnamed_40
Genes (24): ACTR5, AR, BRCA2, BTRC, CSNK2A1, DENND5A, GNB5, HERPUD1, MCRS1, MDM2, MGMT, MRE11, MSH2, MTA1, NR3C1, PIK3R1, PRDM1, PSMD2, RPS6KB1, SMARCA2, SMARCAD1, TANK, ZBP1, ZBTB16

Column: pone.0064838.s005.xls-mTP53-Unnamed_41
Genes (21): AR, BIRC5, CCDC90B, CDKN1A, CREBBP, CSNK2A1, CTBP1, HLA-A, JUN, MDM4, MSH2, PAXIP1, PPID, PSMA7, RPA1, SRC, SUMO1, SUMO4, TAF1, TUBA1A, ZHX1

Column: pone.0064838.s005.xls-mTP53-Unnamed_42
Genes (21): CLSPN, E2F1, FADD, FAF1, FANCG, H3C1, MSH6, MTA1, NCF1, NFKBIA, PIN1, PPP2R2D, PSMA4, PSMD5, SRRM1, SUMO2, TAL1, UBC, YWHAB, YWHAG, ZBTB16

Column: pone.0064838.s005.xls-mTP53-Unnamed_43
Genes (20): APBB1, AURKA, CASP3, CDK1, CDKN1A, CSN2, FNBP4, GTF3C3, IMMT, MSH2, MSH6, NSD2, PELP1, RBBP7, RELA, TP73, UBC, UBE2I, WAS, WDR48

Column: pone.0064838.s005.xls-mTP53-Unnamed_44
Genes (18): ATF1, CTNNB1, DNHD1, FANCD2, FOS, KDM5B, MAPK14, MBD2, MTA1, PACSIN1, PAXIP1, POLR2B, PSMC5, PSMD3, STUB1, TP53BP1, TP73, UBXN7

Column: pone.0064838.s005.xls-mTP53-Unnamed_45
Genes (18): ACTL6B, ATF2, AURKA, CHD3, DHX9, EIF3F, FGF2, HDAC1, ITK, MAP3K5, MPP2, MTA2, MYC, PIK3R1, PRDM1, PSMB5, TLE1, UBA5

Column: pone.0064838.s005.xls-mTP53-Unnamed_46
Genes (17): BRCA1, EP300, GAS7, HSP90B1, KDM6B, MGMT, MSH2, MYCN, NCOA6, NCOR2, NEDD4, PALS1, PSMD10, RCOR1, SETDB1, TP73, UBC

Column: pone.0064838.s005.xls-mTP53-Unnamed_47
Genes (17): ABHD4, BRCA1, EP300, FOS, H3C1, IKBKG, JUN, MDM4, NEDD8, PATJ, PPP1CA, PSMD13, SMAD4, TOP1, TP53BP2, UBC, UBTF

Column: pone.0064838.s005.xls-mTP53-Unnamed_48
Genes (16): ASCC2, BABAM1, CENPU, CHEK1, CHFR, EIF3H, GFI1, HNRNPA2B1, HSP90AA1, IRF2, MSH6, PSMA1, PSMC5, TLE1, TOP2B, USP14

Column: pone.0064838.s005.xls-mTP53-Unnamed_49
Genes (15): BCCIP, BCL3, EP300, HSP90AA1, LMO4, NR3C1, PHF21A, RBBP4, SGO1, SQSTM1, SUMO1, SUMO2, TNFRSF1A, XK, ZBTB16

Column: pone.0064838.s005.xls-mTP53-Unnamed_50
Genes (14): CTBP1, CTNNB1, CXCL8, DNMT1, HDAC5, MBD3, MEPCE, MLH1, NSD2, PRPF40A, RBBP7, RREB1, SMARCA2, UBE2I

Column: pone.0064838.s005.xls-mTP53-Unnamed_51
Genes (14): AR, ATM, CTBP1, ERCC6L, GFI1B, GRAP2, HDAC3, MTA2, PDS5A, PIN1, RBBP4, RNF126, SMARCAD1, VCP

Column: pone.0064838.s005.xls-mTP53-Unnamed_52
Genes (12): ATR, AURKA, CALM1, CSNK2A1, CTNNB1, EXOC1, FEN1, MRPS22, NCF1, NR3C1, PELP1, SRC

Column: pone.0064838.s005.xls-mTP53-Unnamed_53
Genes (11): DVL1, ERCC8, HERC2, KDM5B, MDM2, PSMB3, RBBP7, RREB1, SRRM1, UBE3C, VDAC1

Column: pone.0064838.s005.xls-mTP53-Unnamed_54
Genes (11): ATF2, CSNK2B, DNAJB9, HDAC2, HNRNPA2B1, ITSN1, PELP1, PRMT1, SMARCA2, SRRM2, TP73

Column: pone.0064838.s005.xls-mTP53-Unnamed_55
Genes (10): GET4, HDAC1, HMG20B, KDM1A, MAF1, MTA1, NBN, SMAD2, TERF2, ZMYM2

Column: pone.0064838.s005.xls-mTP53-Unnamed_56
Genes (10): BCL3, GTF2I, H3C1, HDAC2, HIRIP3, MAF1, MDC1, MTA2, RPS6KB1, TMF1

Column: pone.0064838.s005.xls-mTP53-Unnamed_57
Genes (10): CTDP1, ESR1, H3C1, HDAC3, IRF2, MTA3, NCOR2, PPP6R2, RCOR1, UBC

Column: pone.0064838.s005.xls-mTP53-Unnamed_58
Genes (11): FXR2, GFI1, JUN, MME, MYC, NOLC1, PSMB3, PSMB6, RAD51, RFC1, WRN

Column: pone.0064838.s005.xls-mTP53-Unnamed_59
Genes (11): CDC5L, CHRNA4, FGF1, LMO4, PIN1, SMAD3, STAT3, SUMO2, TAF1, UBC, ZBTB16

Column: pone.0064838.s005.xls-mTP53-Unnamed_60
Genes (10): CREBBP, ESCO1, ITK, MYC, PLK1, RPL13, RPS6KB1, SIN3A, TP73, UBE2N

Column: pone.0064838.s005.xls-mTP53-Unnamed_61
Genes (9): ARRB1, ATF1, BLM, CDC25C, ESCO2, FANCD2, FOS, IRS1, MSH6

Column: pone.0064838.s005.xls-mTP53-Unnamed_62
Genes (9): CSNK2B, HDAC3, HSP90B1, MTA1, NR3C1, PITPNA, RCOR1, RELA, USP20

Column: pone.0064838.s005.xls-mTP53-Unnamed_63
Genes (8): DVL2, DYNC1H1, ITSN1, MTA2, RBBP7, SMAD3, TAL1, TERF2

Column: pone.0064838.s005.xls-mTP53-Unnamed_64
Genes (9): CTNNB1, IER3IP1, MBD3, PAFAH1B1, RPA1, SLX4, SMARCA2, TERF1, UIMC1

Column: pone.0064838.s005.xls-mTP53-Unnamed_66
Genes (6): APC, CEP97, DDIT3, KIF5C, STUB1, UBXN7

Column: pone.0064838.s005.xls-mTP53-Unnamed_67
Genes (6): GABRR1, H3C1, MET, NOTCH3, POLR2B, RGPD4

Column: pone.0064838.s005.xls-mTP53-Unnamed_68
Genes (6): BRCA1, CTBP1, FGF1, RCOR1, UBA5, YWHAG

Column: pone.0064838.s005.xls-mTP53-Unnamed_69
Genes (6): CHEK1, LEPR, LPL, MYC, PTPRK, TP53BP2

Column: pone.0064838.s005.xls-mTP53-Unnamed_70
Genes (6): CREBBP, DCTPP1, KDM1A, MOXD1, PARD6B, ZBTB16

Column: pone.0064838.s005.xls-mTP53-Unnamed_71
Genes (5): ACTL6B, NR3C1, PLEKHA1, TP73, WDR48

Column: pone.0064838.s005.xls-mTP53-Unnamed_72
Genes (6): APC, EIF6, FAF1, KDM5B, RELA, SNAI1

Column: pone.0064838.s005.xls-mTP53-Unnamed_73
Genes (6): CENPB, DACT1, PDS5A, PPBP, SNCA, TUBB3

Column: pone.0064838.s005.xls-mTP53-Unnamed_74
Genes (5): CENPQ, HNRNPK, MTA2, PTPRK, TUBA1A

Column: pone.0064838.s005.xls-mTP53-Unnamed_75
Genes (6): DALRD3, KLF1, OGA, PSMA5, TAF1, USP14

Column: pone.0064838.s005.xls-mTP53-Unnamed_76
Genes (6): CSNK2A1, EIF3H, FGF2, FOS, PSD4, PSMA2

Column: pone.0064838.s005.xls-mTP53-Unnamed_77
Genes (5): ARRB1, FNBP4, MBD3, RGPD4, VRK3

Column: pone.0064838.s005.xls-mTP53-Unnamed_78
Genes (5): CDC25B, DCTN1, RNPS1, RPAP1, UTP14A

Column: pone.0064838.s005.xls-mTP53-Unnamed_79
Genes (5): ANKRD28, BAG6, CDKN1A, SPIB, TOP1

Column: pone.0064838.s005.xls-mTP53-Unnamed_80
Genes (5): ANKRD44, APLP1, CDC34, DVL3, HUWE1

Column: pone.0064838.s005.xls-mTP53-Unnamed_83
Genes (5): ERCC4, HDAC2, KIF2C, MAZ, RNF126

Column: pone.0064838.s005.xls-mTP53-Unnamed_84
Genes (5): GMNN, HIRIP3, RECQL5, RPA1, USP44

Column: pone.0064838.s005.xls-mTP53-Unnamed_85
Genes (5): CHAF1A, HEXB, PSMA4, USP14, VMA22

Column: pone.0064838.s007.xls-Sheet1-GROUP1_193
Caption: module of wTP53 and mTP53 PPIN using GeneCodis3 are presented in Datasets S6 and **S7**  The proteins belonging to different modules of mTP53 network and their GO term enrichment analysis. (XLS)  Click here for additional data file
Genes (189): ABCA1, AFDN, AGO3, AMOT, APBB1, APC, ARAF, ATAD3A, ATAD3B, ATG3, BABAM1, BICD2, BRF2, BTK, BTRC, CALB1, CALM1, CAMKK2, CASP8, CCDC88A, CDC25B, CDC25C, CDC34, CDC42, CDC5L, CDH1, CDK1, CRK, CSN2, CUL7, DBNL, DCAF7, DCTN1, DENND5A, DISC1, DMWD, DRD3, DYNC1H1, DYRK1B, ECT2, EMG1, EXO1, EXOC1, F11R, FADD, FBXL5, FBXO5, FBXW11, FBXW8, FNBP4, FXR2, FYN, GADD45GIP1, GAS7, GRAP2, GRB2, GRK2, HBEGF, HCLS1, HERC2, HNF4G, HNRNPK, HTR2C, IKBKB, IKBKG, INSR, IRAK1, IRF4, IRS1, ITK, ITSN1, JAM2, JAM3, KBTBD7, KHDRBS1, KHDRBS2, KIF5C, KIT, LCK, LLGL1, LYN, LYST, MAEA, MAGED1, MAPK14, MARK4, MDM4, MET, MKLN1, MPDU1, MPDZ, MPHOSPH8, MRPL58, MRPS22, NCF1, NCK1, NECTIN3, NEDD4, NEDD8, NEURL4, NFKBIA, NFKBIL1, NME7, NOC4L, NOLC1, NRDC, NT5C2, NUDC, NUDT18, OBSL1, PACSIN1, PACSIN2, PACSIN3, PAFAH1B1, PALS1, PARD3, PARD6A, PARD6B, PARD6G, PATJ, PCK1, PIK3R1, PLCG1, PLEKHA1, PLEKHA2, PLOD1, PNKP, PNMA1, PNMA2, PPP1CA, PPP1R12A, PRKACA, PRKCI, PRKCZ, PRPF40A, PSMD5, PTK6, RANBP9, RAPSN, RASA1, RASSF8, RIPK1, RNF7, RPL13, RPS6KB1, SARS2, SDHA, SFN, SH3GL1, SIRT3, SMARCAL1, SPAG9, SQSTM1, SRC, SRGAP2, SSTR3, STAU1, SYN1, TANK, TBKBP1, TNFRSF1A, TNFSF11, TP53, TSC1, TSC2, TUBB3, TUBG1, UBC, UIMC1, UNC119, USP11, USP16, USP19, USP20, USP42, USP44, VMA22, WAS, WBP4, WDR1, WDR18, WNK1, YTHDC1, YTHDC2, YWHAB, YWHAG, YWHAH, YWHAZ, ZRANB1

Column: pone.0064838.s007.xls-Sheet1-GROUP2_127
Genes (122): ACTR5, ADRM1, AIRE, ANKRD28, ANKRD44, ANKRD52, ATG4C, ATM, ATR, ATXN7, BICD1, BIRC5, BLM, BORA, BRCA2, BRIP1, BTN1A1, CASP3, CASP4, CCDC85B, CENPQ, CENPU, CEP97, CHEK1, CHEK2, CLSPN, CYLD, DCTPP1, DCX, DNAJB9, DNHD1, ERCC4, ERCC6L, FABP3, FANCA, FANCD2, FANCG, FANCM, FEN1, GLB1, GPSM1, H2AX, HSP90B1, HUWE1, INTS11, JKAMP, MAP3K5, MCL1, MCRS1, MDC1, MLH1, MRE11, MSH2, MSH6, MX1, NBN, NEK6, NUAK1, OSBPL6, PAAF1, PAXIP1, PLK1, PMS1, PMS2, PPP6R2, PSD4, PSMA1, PSMA2, PSMA3, PSMA4, PSMA5, PSMA6, PSMA7, PSMB1, PSMB3, PSMB5, PSMB6, PSMB7, PSMC1, PSMC2, PSMC4, PSMC5, PSMD10, PSMD13, PSMD14, PSMD2, PSMD3, PSMD6, PSMD7, PTP4A3, RAD21, RAD50, RAD51, RAD51D, RECQL5, RFC1, RGPD4, RMI1, RNF168, RNF8, RPA1, RPA2, RPA3, S100A7, SGO1, SLX1B, SLX4, SRPX, TERF1, TERF2, TMF1, TOP3A, TP53BP1, TRAF6, UBA5, UBE3C, UBLCP1, UCHL5, USP14, USP9X, WRN, XRCC2

Column: pone.0064838.s007.xls-Sheet1-GROUP3_25
Genes (25): ASCC2, ATP5MF, FAF1, GET4, HERPUD1, HLA-A, HMOX1, LPL, MCC, MME, NDRG1, NSFL1C, OGA, OGT, SIAH1, SNCA, SUMO4, SYVN1, TRIB3, UBXN7, UFD1, UPF1, VCP, VDAC1, WRAP73

Column: pone.0064838.s007.xls-Sheet1-GROUP4_111
Genes (106): ABHD4, ACTR1B, AKTIP, ANGPT2, APLP1, ARR3, ARRB1, ATF1, BAG6, BCCIP, BTF3, CACNA1A, CCDC90B, CD163, CENPB, CHRNA4, CIC, COL4A2, CPNE7, CSNK2A1, CSNK2A2, CSNK2B, CTDP1, CXCL8, DACT1, DALRD3, DVL2, DVL3, DYNLT2B, EEF1D, EIF3F, EIF3H, EIF6, ERCC8, FGF1, FGF2, GABRR1, GBP2, GNB5, HEXB, HIRIP3, HNRNPA2B1, IER3IP1, IMMT, ITCH, LEPR, LRIF1, MAF1, MAGEB2, MAPK6, MEPCE, MGMT, MOB3B, MOXD1, MPP2, NAP1L1, NMT2, NOTCH3, NRBP1, ODC1, PACS1, PDS5A, PFKFB4, PIN1, PITPNA, PLEKHO1, PLXNA3, POLR2B, PPBP, PPID, PPP1R1B, PPP2R2D, PPP4C, PROC, PTEN, PTHLH, PTN, PTPRK, PUF60, PYROXD2, RNF126, RNPS1, RPAP1, RPL5, SARNP, SREK1, SRRM1, SRRM2, STK16, STK3, TAF1D, TCEAL7, TNP1, TP53BP2, TSEN54, TSPY1, TUBB2B, UTP14A, VAMP4, VRK3, WDR48, WFIKKN1, XK, ZHX1, ZNF71, ZNF784

Column: pone.0064838.s007.xls-Sheet1-GROUP5_122
Genes (122): ACTL6B, ADD1, AR, ATF2, AURKA, BCL3, BRCA1, BRF1, CDK9, CDKN1A, CHAF1A, CHD3, CHFR, CREBBP, CTBP1, CTNNB1, DDIT3, DHX9, DNMT1, DVL1, E2F1, EP300, ESCO1, ESCO2, ESR1, FOS, GDF9, GFI1, GFI1B, GMNN, GSE1, GTF2F1, GTF2I, GTF3C3, H3C1, H3C14, HDAC1, HDAC2, HDAC3, HDAC5, HDAC6, HDGF, HIPK2, HMG20A, HMG20B, HSP90AA1, HSPA1A, IRF2, JUN, KDM1A, KDM5B, KDM6B, KIF2C, KLF1, LMO4, MAZ, MBD2, MBD3, MBD4, MDM2, MLLT1, MTA1, MTA2, MTA3, MYC, MYCN, NCOA6, NCOR2, NR2E1, NR3C1, NSD2, NUCLEOLIN, PELP1, PHF21A, PIAS3, PPARD, PRDM1, PRMT1, RAN, RB1, RBBP4, RBBP7, RCOR1, RELA, RREB1, RXRA, SETDB1, SIN3A, SIRT1, SMAD1, SMAD2, SMAD3, SMAD4, SMARCA2, SMARCAD1, SNAI1, SPI1, SPIB, SRF, STAT3, STUB1, SUMO1, SUMO2, SUMO3, TAF1, TAL1, TLE1, TOP1, TOP2B, TOPORS, TP73, TUBA1A, UBE2I, UBE2N, UBTF, UCHL1, ZBP1, ZBTB16, ZMYM2, ZMYM3, ZNF217, ZNF516

Column: pone.0064838.s001.xls-Sheet1-Supplementary_Table_S1_HTT-interacting_proteins_with_preference_for_either_wild_type_HTT_or_mutant_HTT
Caption: interact preferentially with mHTT (the references for each of the observations are provided in **Dataset S1**)  Differential interaction of the wHTT and mHTT protein. (XLS)  Click here for additional data file
Genes (53): ADD3, AGO2, AKAP8L, ARNT2, BCL11B, BECN1, CALM1, CASP10, CASP2, CASP3, CASP8, CBS, CREBBP, CTBP1, DLG4, DNM1L, EIF2AK2, FUS, GAPDH, HAP1, HIP1, HMGB1, HMGB2, MAP3K10, MEF2D, MLF1, MLF2, MTOR, NFKB1, NFYA, NFYC, ODF2L, PACSIN1, PKM, POU3F2, PRKN, PTK6, RAD23B, RASD2, REST, SH3GL3, SIN3A, SIRT1, SORBS1, SP1, SRGAP2, TBP, TGM2, TP53, TPR, UBD, XRCC6, ZDHHC17

Column: pone.0064838.s001.xls-Sheet1-Unnamed_2
Genes (16): ADD3, AGO2, AKAP8L, BCL11B, BECN1, CASP10, CASP3, CASP8, CBS, DLG4, EIF2AK2, RAD23B, RASD2, UBD, XRCC6, ZDHHC17

Column: pone.0064838.s001.xls-wHTT-PTK6
Genes (298): ABL1, ABL2, ACTL6B, ACTN2, ADAM22, ADD3, ADGRB1, ADRB1, AFDN, AGO2, AGO3, AGO4, AKT1, APC, ASH2L, ASIC3, ATAD3A, BCL2, BCL3, BCORL1, BID, BIRC2, BIRC3, BIRC5, BIRC7, BLM, BMX, BRCA1, BTRC, CABIN1, CACNG2, CARM1, CASK, CASP10, CASP2, CASP3, CASP6, CASP8, CBL, CBS, CBX4, CD46, CDC42, CDYL, CEP126, CFLAR, CHD3, CLTC, COPS5, CREBBP, CRIPT, CTBP1, CTBP2, CTNNA1, CTTN, DBNL, DCC, DDX20, DHX58, DIAPH1, DICER1, DISC1, DLG1, DLG2, DLG3, DLG4, DLGAP1, DLGAP2, DLGAP3, DLGAP4, DNM1, DYNLL1, DYNLL2, EGFR, EHMT1, EHMT2, EIF6, EP300, ERBB2, ERBB3, ERBB4, EXOC1, EXOC4, FBXW11, FLOT1, FOXP1, FOXP2, FXR2, FYN, FZD1, FZD2, FZD4, FZD7, GEMIN2, GEMIN4, GIGYF2, GMNN, GORASP1, GRIA2, GRIA3, GRIK1, GRIK2, GRIK5, GRIN2A, GRIN2B, GRIN2C, GRIPAP1, GTF2B, GTF2E2, GUCY1A2, H3-4, HCLS1, HDAC1, HDAC2, HDAC3, HDAC4, HDAC5, HDAC6, HDAC9, HEY2, HGD, HGS, HIC1, HIP1, HIP1R, HIRA, HPCA, HSD11B2, HSPB1, HSPD1, HSPE1, HTR2A, HTR2C, HTT, IFT57, IKZF1, IKZF4, INPPL1, INSM1, INSR, IPO8, ITSN2, KAT2A, KAT2B, KAT8, KCNA1, KCNA2, KCNA4, KCNA5, KCND2, KCNJ12, KCNJ2, KCNJ4, KDM1A, KDM5C, KHDRBS1, KIF13B, KIF17, KIF3A, KIFAP3, KMT2A, LCOR, LCORL, LGI1, LIN7A, LIN7B, LRP1, LRP2, LRP8, LRRC1, LRRC7, MAD2L1, MAP1A, MAP2K4, MAP3K10, MAP3K11, MAP3K14, MAP3K4, MAP4K3, MAPK1, MAPK14, MAPK6, MAPK7, MAPK8IP1, MAPK8IP2, MCL1, MDM2, MECOM, MEF2A, MEF2D, MEN1, MYO1G, NCOA3, NCOR1, NDUFS1, NEUROD1, NFATC2, NFYC, NLGN1, NLGN2, NLGN3, NLGN4X, NOS1, NRIP1, NUB1, NUP107, NUP153, NUP205, NUP93, NUP98, ODF2L, PARG, PFDN1, PLK1, PNN, PRKACA, PRKAR1A, PRKCA, PRKN, PRMT5, PRSS23, PSMA6, PSMC3, PTK2B, PTPRG, RAC1, RAD21, RBBP5, RBBP8, RBM4, RBX1, RCOR1, REST, RNF2, RPS10, RREB1, SATB1, SEMA4C, SEMA6A, SENP3, SERPINH1, SHANK2, SIN3A, SIN3B, SLC25A12, SMAD6, SMARCA4, SMARCC2, SMARCE1, SNCA, SOBP, SORBS1, SOX2, SP1, SPEN, SREBF2, SRGAP2, STAP2, SUB1, SUMO1, SUMO2, SYNGAP1, TBK1, TBKBP1, TBL1X, TBP, TCF4, TCF7L2, TGIF1, THAP11, TNF, TNRC6A, TNRC6B, TP53, TP63, TP73, TPR, TRAF3, TUBG1, UBC, UBD, UBE2I, USO1, VCL, VTA1, WAS, WIPF1, WIZ, XIAP, YLPM1, YWHAE, YWHAG, YWHAQ, ZBP1, ZDHHC17, ZEB1, ZNF217, ZNF219

Column: pone.0064838.s001.xls-wHTT-HTT
Genes (121): ABL1, ADD3, AGO2, AGO3, APC, ASH2L, BCL3, BID, BIRC2, BLM, BRCA1, BTRC, CABIN1, CACNG2, CASP2, CASP3, CASP6, CASP8, CBL, CBS, CBX4, CDC42, CEP126, CFLAR, CHD3, COPS5, CREBBP, CTBP1, DDX20, DICER1, DISC1, DLG1, DLG2, DLG3, DLG4, DYNLL1, DYNLL2, EGFR, EP300, FOXP2, FYN, GEMIN4, GRIA2, GRIK2, GRIK5, GRIN2A, GRIN2B, H3-4, HDAC1, HDAC2, HDAC3, HDAC6, HGD, HIP1, HSPD1, HSPE1, HTT, INSR, ITSN2, KAT2B, KCNA2, KCNA5, KCNJ12, KDM1A, KHDRBS1, LIN7A, LIN7B, LRP1, MAP3K10, MAP3K11, MAPK1, MAPK14, MAPK6, MAPK8IP1, MAPK8IP2, MDM2, MEF2A, MEF2D, NCOA3, NCOR1, NRIP1, NUP153, ODF2L, PRMT5, PRSS23, PSMA6, PTK2B, PTK6, RBBP5, RBBP8, RBX1, RNF2, RPS10, RREB1, SATB1, SHANK2, SIN3A, SMAD6, SMARCA4, SMARCC2, SMARCE1, SORBS1, SRGAP2, SUMO1, SUMO2, TBK1, TBKBP1, TBP, TP53, TP73, TPR, UBC, UBD, UBE2I, WAS, WIZ, XIAP, YWHAE, YWHAG, YWHAQ, ZEB1

Column: pone.0064838.s001.xls-wHTT-EGFR
Genes (128): ABL1, ACTN2, ADAM22, AGO2, AGO4, AKT1, APC, ASH2L, ATAD3A, BIRC2, BIRC5, BRCA1, CABIN1, CARM1, CASK, CASP2, CASP3, CASP8, CBL, CBS, CDC42, CDYL, CEP126, CFLAR, CHD3, CLTC, CREBBP, CTBP1, CTBP2, CTNNA1, CTTN, DCC, DICER1, DISC1, DLG1, DLG2, DLG3, DLG4, DLGAP1, DYNLL2, EGFR, EHMT2, EP300, ERBB2, FOXP1, FXR2, GEMIN4, GIGYF2, GORASP1, GRIK5, GRIN2B, GTF2B, H3-4, HDAC1, HDAC2, HDAC4, HDAC5, HDAC6, HEY2, HGD, HGS, HIP1, HSD11B2, HSPB1, INPPL1, INSR, ITSN2, KAT2B, KAT8, KCNA4, KCNJ4, KDM1A, KIFAP3, LGI1, LRP2, MAP2K4, MAP3K10, MAP3K11, MAPK6, MAPK7, MAPK8IP2, MDM2, MEF2A, MEF2D, MEN1, NCOR1, NFYC, NLGN3, NUB1, ODF2L, PFDN1, PLK1, PRKACA, PRKN, PTK2B, RAC1, RAD21, RBBP8, RBX1, RCOR1, REST, SERPINH1, SHANK2, SIN3A, SMARCA4, SNCA, SORBS1, SREBF2, SRGAP2, SUB1, SUMO1, SUMO2, TGIF1, TNF, TP53, TP63, TPR, TRAF3, TUBG1, UBC, UBE2I, VCL, VTA1, WAS, YWHAE, YWHAG, YWHAQ, ZEB1

Column: pone.0064838.s001.xls-wHTT-STAP2
Genes (123): AGO2, AGO3, AGO4, ASIC3, BCL3, BID, BIRC2, BIRC3, BTRC, CARM1, CASK, CASP10, CASP2, CASP3, CASP8, CBL, CBS, CEP126, CLTC, CREBBP, CRIPT, CTBP1, CTBP2, CTNNA1, DHX58, DISC1, DLG1, DLG2, DLG3, DLG4, DLGAP1, DNM1, EGFR, EHMT1, EHMT2, EIF6, EP300, ERBB2, EXOC4, FBXW11, FXR2, FYN, GEMIN2, GMNN, GRIA2, GRIN2B, GRIPAP1, GTF2B, H3-4, HDAC1, HDAC2, HDAC3, HDAC4, HDAC5, HDAC6, HIC1, HIP1, HSPB1, IFT57, IKZF1, IKZF4, INPPL1, INSR, ITSN2, KAT8, KCNA2, KCNJ4, KDM1A, KHDRBS1, KMT2A, LIN7A, LRP1, LRP8, MAP2K4, MAP3K10, MAP3K11, MAP3K14, MAP3K4, MAP4K3, MAPK1, MAPK8IP1, MAPK8IP2, MDM2, MECOM, MEF2D, MEN1, NCOA3, NCOR1, NFYC, PLK1, PRKACA, PRKN, PRSS23, PTK2B, RAD21, RBBP5, REST, RNF2, RPS10, SEMA6A, SHANK2, SIN3A, SMARCC2, SMARCE1, SORBS1, SOX2, SP1, SREBF2, SRGAP2, SUMO2, TBK1, TBL1X, TBP, TGIF1, TNF, TNRC6B, TP53, TPR, UBC, UBD, UBE2I, WIZ, YWHAE

Column: pone.0064838.s001.xls-wHTT-KHDRBS1
Genes (109): ACTL6B, AGO2, AGO3, AGO4, AKT1, APC, BIRC7, BRCA1, BTRC, CABIN1, CASK, CASP10, CASP3, CASP8, CBL, CBS, CDC42, CEP126, CLTC, CREBBP, CTBP1, CTBP2, CTTN, DCC, DISC1, DLG1, DLG2, DLG3, DLG4, DLGAP1, DLGAP2, EGFR, EHMT2, EP300, ERBB2, ERBB3, EXOC1, EXOC4, FLOT1, FYN, GRIK2, GRIN2B, GTF2E2, H3-4, HDAC1, HDAC2, HDAC3, HDAC4, HDAC5, HDAC6, HDAC9, HIRA, IFT57, IKZF1, IKZF4, KAT2A, KCNA1, KCNA2, KCNA4, KDM1A, KIFAP3, KMT2A, LIN7A, LRP2, LRRC1, MAP2K4, MAP3K10, MAP3K14, MAP3K4, MAPK1, MAPK14, MAPK6, MAPK8IP2, MDM2, MECOM, MEF2D, NCOA3, NEUROD1, NFYC, PRKAR1A, PTK2B, RAC1, RBBP5, RBX1, RCOR1, REST, RPS10, SEMA4C, SHANK2, SIN3A, SIN3B, SMARCA4, SMARCE1, SNCA, SORBS1, SP1, SUMO1, SUMO2, TBP, TP53, TP73, TPR, TRAF3, UBC, UBE2I, XIAP, YWHAE, YWHAQ, ZNF217

Column: pone.0064838.s001.xls-wHTT-ERBB3
Genes (108): ACTN2, ADRB1, AFDN, AGO2, AGO4, APC, BIRC2, BIRC5, BLM, BRCA1, CACNG2, CASP3, CASP6, CASP8, CFLAR, CLTC, CREBBP, CTBP1, CTBP2, CTTN, DDX20, DISC1, DLG1, DLG3, DLG4, DLGAP3, DNM1, DYNLL2, EGFR, EIF6, EP300, ERBB3, EXOC4, GIGYF2, GRIN2A, GRIN2B, GTF2B, GTF2E2, H3-4, HDAC1, HDAC2, HDAC3, HDAC4, HDAC6, HDAC9, HGS, HIRA, HSD11B2, HSPD1, IKZF1, IKZF4, INSR, IPO8, KAT2B, KCNA1, KCNA2, KCNJ12, KDM1A, KDM5C, KMT2A, LRP8, MAP1A, MAP3K11, MAP3K4, MAP4K3, MAPK7, MAPK8IP1, MCL1, MDM2, MECOM, NCOA3, NCOR1, NFYC, NRIP1, ODF2L, PRKACA, PRKAR1A, PRKN, PSMA6, PTK6, RBM4, REST, SATB1, SEMA4C, SENP3, SIN3A, SIN3B, SMARCA4, SMARCC2, SMARCE1, SORBS1, SP1, SPEN, SREBF2, SUMO1, SUMO2, TBKBP1, TBP, TP53, TPR, TRAF3, TUBG1, UBC, UBE2I, WAS, WIPF1, YWHAG, ZEB1

Column: pone.0064838.s001.xls-wHTT-Unnamed_7
Genes (99): ABL1, ABL2, AGO2, AKT1, BCL2, BID, BIRC2, BRCA1, CASP10, CASP3, CASP8, CBL, CBX4, CDC42, CHD3, CLTC, COPS5, CREBBP, CTBP1, CTBP2, CTNNA1, DDX20, DHX58, DIAPH1, DICER1, DISC1, DLG2, DLG4, DLGAP1, DLGAP4, DYNLL1, DYNLL2, EGFR, EHMT1, EHMT2, EIF6, EP300, ERBB2, ERBB4, FXR2, FYN, GRIA2, GRIN2B, GTF2E2, H3-4, HDAC1, HDAC2, HDAC4, HDAC5, HDAC6, HSPB1, IKZF1, INPPL1, KCNA2, KCNA5, KCNJ4, KDM5C, KMT2A, LIN7A, LIN7B, MAP3K11, MAPK1, MAPK14, MAPK8IP1, MDM2, MEF2D, MEN1, NCOA3, NCOR1, NUP153, PSMC3, PTK2B, PTK6, RAC1, RBX1, RCOR1, REST, RNF2, RPS10, SATB1, SERPINH1, SIN3A, SMAD6, SMARCA4, SMARCE1, SUMO2, TBL1X, TBP, TCF4, TNRC6B, TP53, TPR, TRAF3, UBC, UBE2I, XIAP, YWHAG, YWHAQ, ZDHHC17

Column: pone.0064838.s001.xls-wHTT-Unnamed_8
Genes (92): ABL1, AFDN, AGO2, AKT1, BCL3, BIRC2, BIRC3, BTRC, CASK, CASP3, CBL, CBX4, CEP126, CHD3, CREBBP, CRIPT, CTBP1, CTBP2, CTTN, DLG1, DLG3, DYNLL1, EGFR, EHMT2, EP300, ERBB2, ERBB4, EXOC1, EXOC4, GIGYF2, H3-4, HDAC1, HDAC2, HDAC3, HDAC5, HEY2, HGS, HIC1, HIP1, IKZF1, INPPL1, INSM1, KAT2B, KAT8, KCNJ4, LIN7B, MAD2L1, MAP3K10, MAP3K14, MAPK14, MAPK6, MAPK8IP2, MEF2D, MEN1, NCOA3, NCOR1, NDUFS1, NFATC2, NUP93, PLK1, PRKAR1A, PRKN, PRMT5, RAC1, RAD21, RBBP5, RCOR1, REST, SENP3, SIN3A, SIN3B, SMARCA4, SMARCC2, SNCA, SREBF2, SUMO1, SUMO2, TBK1, TNF, TNRC6A, TP53, TP63, TPR, TRAF3, TUBG1, UBC, UBE2I, XIAP, YLPM1, YWHAQ, ZNF217, ZNF219

Column: pone.0064838.s001.xls-wHTT-Unnamed_9
Genes (77): ACTN2, APC, ASIC3, BCL2, BCL3, BID, BIRC5, BRCA1, BTRC, CABIN1, CARM1, CASP3, CASP8, CBX4, CFLAR, CLTC, COPS5, CREBBP, CTBP1, DICER1, DLG2, DLG3, DLG4, EHMT1, EP300, FLOT1, H3-4, HDAC1, HDAC2, HDAC3, HDAC4, HDAC5, HGS, HSPB1, KCNA4, KCNJ4, KIF17, LCOR, LRRC1, MAP3K10, MAP3K11, MAPK1, MEF2D, NCOR1, NEUROD1, NOS1, NRIP1, NUP98, PFDN1, PRKN, PTK6, RAC1, RAD21, RBBP5, RBBP8, RNF2, SERPINH1, SIN3A, SLC25A12, SMARCA4, SMARCC2, SOX2, SP1, SRGAP2, SUMO1, SUMO2, TBP, TNF, TP53, TPR, TUBG1, UBC, WAS, XIAP, YWHAQ, ZBP1, ZNF217

Column: pone.0064838.s001.xls-wHTT-Unnamed_10
Genes (68): ABL1, AGO4, AKT1, ASH2L, BCL2, BCL3, CABIN1, CASP3, CBS, CDC42, COPS5, CTBP1, DISC1, DLG3, EGFR, EP300, FYN, GRIN2A, GTF2B, GTF2E2, H3-4, HDAC1, HDAC2, HDAC3, HDAC4, HDAC5, HDAC9, HGS, HIP1R, KCNA4, KDM5C, KIF3A, KMT2A, LCOR, LRRC7, MAPK14, MDM2, MEF2D, MYO1G, NCOA3, NCOR1, NLGN1, NUP107, PARG, PRKCA, PRKN, PRMT5, RAC1, RBBP8, SEMA6A, SIN3A, SMARCC2, SMARCE1, SNCA, SOX2, SP1, SRGAP2, SUMO1, SUMO2, TBK1, TBP, TP53, TP73, TRAF3, UBC, USO1, WIPF1, YWHAQ

Column: pone.0064838.s001.xls-wHTT-Unnamed_11
Genes (60): ABL1, ACTN2, BCL3, CASK, CASP2, CASP8, CBL, CDYL, CLTC, COPS5, CREBBP, CTBP1, CTBP2, CTNNA1, DIAPH1, DLG4, DYNLL1, EP300, FYN, GRIN2C, H3-4, HDAC2, HDAC3, HDAC4, HDAC5, HDAC6, HDAC9, HGS, HIC1, INPPL1, KAT2B, KDM1A, LCOR, LIN7A, MAPK14, MDM2, MECOM, MEF2D, NCOA3, NOS1, NUP153, ODF2L, RAC1, RCOR1, REST, SMARCE1, SNCA, SP1, SRGAP2, SUB1, SUMO2, TBL1X, TP53, TPR, UBC, UBE2I, XIAP, YWHAG, YWHAQ, ZNF217

Column: pone.0064838.s001.xls-wHTT-Unnamed_12
Genes (55): ACTN2, AFDN, AKT1, BCL2, BCORL1, BRCA1, BTRC, CABIN1, CARM1, CASP2, CDYL, CFLAR, CHD3, CREBBP, CTBP1, DLG1, EGFR, EIF6, EP300, ERBB3, ERBB4, HDAC1, HDAC4, HDAC5, HDAC6, HIC1, IPO8, KAT2B, KCND2, KDM1A, MAD2L1, MAP3K11, MAPK1, MAPK14, MAPK8IP1, MDM2, MYO1G, NFYC, NRIP1, NUP107, NUP153, NUP98, PRKCA, PTK6, RBX1, REST, SIN3A, SMARCA4, SP1, STAP2, TP53, TP73, VCL, WAS, YWHAQ

Column: pone.0064838.s001.xls-wHTT-Unnamed_13
Genes (47): ADAM22, APC, BCORL1, BLM, BRCA1, BTRC, CARM1, CASP3, CTBP1, DYNLL1, EP300, ERBB3, ERBB4, GTF2B, HCLS1, HDAC1, HDAC2, HSPB1, IKZF4, KAT2B, KCNJ12, LCOR, MAP2K4, MAP3K14, MAP3K4, NCOR1, NRIP1, NUP98, PNN, RCOR1, REST, SERPINH1, SMARCC2, SMARCE1, SOX2, SP1, SUMO1, SUMO2, SYNGAP1, TGIF1, TP73, UBC, VCL, WAS, YWHAE, YWHAQ, ZDHHC17

Column: pone.0064838.s001.xls-wHTT-Unnamed_14
Genes (48): ABL1, ACTN2, AKT1, APC, BTRC, CASP6, CDYL, CHD3, CREBBP, CTBP2, DBNL, EHMT2, EP300, EXOC1, GTF2B, HDAC2, HDAC3, HEY2, HIC1, KAT8, KCNJ12, KDM1A, KMT2A, LRP2, MAP3K11, MAP4K3, MAPK8IP2, MEF2D, NCOR1, PRKACA, PTK2B, RCOR1, RNF2, SIN3A, SIN3B, SMARCC2, SOBP, SORBS1, SREBF2, SUB1, SUMO1, SUMO2, TBP, TNF, TNRC6A, TP53, UBC, WAS

Column: pone.0064838.s001.xls-wHTT-Unnamed_15
Genes (44): ASH2L, BCORL1, BRCA1, CHD3, CTBP1, CTTN, DHX58, DISC1, DLGAP2, GUCY1A2, H3-4, HDAC1, HDAC2, HDAC3, HDAC4, HSPB1, KCNJ12, KCNJ2, KDM5C, KIFAP3, KMT2A, MAP3K14, MEF2A, NUP205, PRKCA, PSMC3, RBBP8, RCOR1, REST, RNF2, RREB1, SENP3, SIN3B, SMARCA4, SRGAP2, TCF7L2, TNF, TNRC6B, TP53, TRAF3, UBE2I, YWHAE, YWHAQ, ZEB1

Column: pone.0064838.s001.xls-wHTT-Unnamed_16
Genes (35): ACTN2, ASH2L, BCL3, BRCA1, BTRC, CTBP2, DDX20, DLGAP1, DNM1, EHMT1, FBXW11, H3-4, HDAC2, HDAC5, HGS, HIP1, LRP2, MCL1, NUP153, PTK2B, RAD21, SMARCA4, SMARCC2, SMARCE1, SP1, SUB1, SUMO1, TBK1, THAP11, TNRC6B, TP53, TPR, UBC, UBE2I, YWHAG
